Paper: PMC12189729
Gene lists read by software from the paper's tables and supplementary files (Rummagene). Names were converted to human gene symbols, whatever the organism studied; row order is not kept.

Column: antioxidants-14-00704.nxml-Table_A2-Unnamed_0
Genes (5): GAPDH HMOX1 KEAP1 NFE2L2 NQO1
